Source: Rummagene, which extracts columns of genes from supplementary tables. Genes are given as human symbols even where the study used another organism, and not in the table's order.

Genes (257): NKTR, ENPEP, CDON, ZNF429, ACKR1, ATIC, ASB12, GLI2, PCSK5, ITSN2, MUC5B, ADAM9, REST, ACTN3, STK33, PER3, TRANK1, FGL1, PSD3, ALB, PRRC2C, BAG1, USP6, OSBPL11, STARD9, DCAF12L1, IGSF10, PTPRB, ZNF529, METTL14, USP26, PDE1C, CLEC2B, EIF6, GREB1, NFAT5, DYNC2H1, PRDM9, RP1L1, OR4N4, ZNF385C, PSG3, NLRC3, ANKS3, FIP1L1, CDK14, XKRX, PNPLA3, ATP1B1, TOGARAM1, USP8, FUCA2, ACADVL, NBR1, LOX, PPARA, PLA2R1, OTUD4, EPB42, PTPN4, MCMDC2, INTS8, EFCAB5, HLA-DPA1, CCN1, METTL2B, SLX4, SOAT2, TGOLN2, DNAH10, SIGLEC12, NETO1, PLEKHH1, WDFY3, ZNF519, DNHD1, ZER1, POTEJ, LRP2, LILRB3, AQP7, RABGAP1L, PKDREJ, CAMTA1, SCN8A, KIAA0040, PHF6, ESPN, PAEP, ERAS, SMIM24, WDR87, EHMT2, RFPL4A, TCHH, CCDC70, LAMP1, ZNF419, MUC2, MUC16, TIMCC, RSF1, TNNT2, KSR1, FHOD3, DENND11, CTBP2, HYDIN, CR1, CHPF, LRP1B, PKD1L2, PTPRD, TJP1, NOP16, TSC22D1, SLC5A9, UNC80, TTN, PTPRO, MTMR3, RLF, PRSS3, ATP1A2, PLEKHA7, MNDA, ZNF99, SVEP1, SAXO2, DAGLA, MAGEC1, CXCR1, ACSM5, WAPL, VAMP4, FYB2, KCNMB3, TYR, MUCL3, OR2T1, HNRNPCL2, CRYBG2, AHI1, FLG, DISP1, LRGUK, MTCH2, GLRB, NANOGNB, PARP4, ZKSCAN5, SNED1, ZNF430, ZNF646, IFNA14, IFIT2, USP35, LURAP1L, SPATA31H1, CUL9, ZNF283, AIFM3, MDC1, GPATCH4, TP53, PLEKHA8, ZFHX4, GPR161, TEX264, HECW2, MAP3K9, ACE2, NRXN3, KRTAP29-1, MUC6, CSGALNACT2, FAM47B, RIMS2, UIMC1, MATN2, CCDC190, AADACL4, OR4C45, TDRD9, ZNF528, GAS2L1, BMAL2, C9orf43, ANKLE2, MAMLD1, CTSA, ATXN2L, CA13, TMEM97, CAPN11, RAD51AP2, TUBAL3, SPATS2L, TYRP1, POLQ, E2F8, AGTRAP, IGFN1, ADAM30, CACNA2D1, GLIS3, DDHD1, NCSTN, DDX56, CLEC1A, LRRC36, CDKL2, SBK1, FAM133A, ATP8B3, ZNF235, PLEKHA4, ZNF563, IL2, CACNA2D3, EXPH5, SLC22A2, TDRD6, ASB10, STARD13, TMPRSS9, ZDHHC4, MUC4, KHDRBS2, ZNF530, GGNBP2, MUC12, ESYT3, CEP290, KLK13, ENTPD2, LDLRAD3, ZNF717, NRXN1, TBC1D5, FASTKD1, MYD88, OR7G2, PREP, CHD3, ZNF875, ADGRF5, PLAUR, IGSF11, DCSTAMP, EIF3D, GPR33, ZNF728, SEC62, CDH16, GABRB3, WASHC5
Column: mmc1.xlsx-Table_S2-Unnamed_4
Caption: Supplementary Tables

Genes (114): FAM47C, CDH8, CEP290, S100A3, SELPLG, MUC19, TIMCC, PTPDC1, RHCG, GPR179, MAP6, PSAP, MUC2, PAH, DNAH7, LPCAT2, SMG5, NRAP, PABPC1, NCSTN, OR4K2, ZNF717, FNDC1, MUCL3, TNFRSF1B, CCDC70, ZNF135, RFPL4A, ATP8B3, PTCHD3, LHFPL1, COQ2, TDG, CDC27, ZNF772, MRPL53, HLA-DPA1, PCDHB12, MUC21, MRPL15, TOGARAM1, SPATA25, OR4C45, ATM, PRAMEF4, KMT5A, CRYBG2, KMT2C, ALPK2, LTBP1, MYO3B, KIAA0040, ANK2, ARV1, KRT76, RMND5A, PLAUR, TREH, OTUD7B, QRICH2, ZNF614, NETO1, DYM, MUC12, OR5T3, RASAL1, NOL8, PRB1, POTED, SLC15A1, KIR2DS4, MUC22, MAP3K6, TSHR, PARP4, DNAH3, SPTBN1, MDC1, MUC4, PTPRB, USP53, HOATZ, MUC6, TOM1, CAPN11, ANKRD36, TNRC6A, USP35, GPATCH4, POTEJ, PICALM, HYDIN, NPIPA5, LRGUK, PLD1, CA14, GPR33, HLA-DQA1, MUC5B, PCDHB7, ZNF100, PCMTD1, ZNF519, NOP16, ZNF430, SIGLEC12, KCNMB3, MTCH2, RBMX, MYH7, CFAP251, ECHDC2, KIR2DL3, ZNF530
Column: mmc1.xlsx-Table_S3-Unnamed_4
Caption: Supplementary Tables

Paper: PMC6706625
